Source: Rummagene, which extracts columns of genes from supplementary tables. Genes are given as human symbols even where the study used another organism, and not in the table's order.

Genes (149): A2M, ACSS1, ADAMTSL2, AIM2, ANGPTL6, APOL1, APOL2, APOL3, APOL6, AREG, ART3, BATF2, BST2, BTC, BTN3A1, BTN3A2, CAPN3, CASP1, CCL5, CFB, CIMAP1B, CMPK2, COL7A1, CPT1B, CSF3, CXCL10, CXCL11, DDX60, DDX60L, DHX58, DSP, DTX3L, EBF1, EIF2AK2, EPSTI1, ETV7, GBP4, GBP5, GCH1, GMPR, GNG2, HELZ2, HERC5, HERC6, HOXD4, IDO1, IFI27, IFI30, IFI35, IFI44, IFI44L, IFI6, IFIH1, IFIT1, IFIT2, IFIT3, IFIT5, IFITM1, IFITM2, IFNB1, IL13RA2, IL15RA, IL3RA, IL7R, IRF7, ISG15, ISG20, KCNK1, KCNN2, KCTD8, KRT17, LAP3, LGALS3BP, LGALS9, LGALS9B, LY6E, MAP2, MOV10, MX1, MX2, NCF2, NID2, NLRC5, NMI, NPR3, OAS1, OAS2, OAS3, OASL, P2RY1, PALD1, PARP10, PARP12, PARP14, PARP9, PATL2, PDE10A, PLEKHA4, PLSCR1, PLSCR2, PPM1K, PRPF31, PRR16, PSMB8, PSMB9, RALGAPA2, RASGRP3, RHO, RIGI, RNASE11, RNF213, RP1, RRM2, RSAD2, RTP4, SALL4, SAMD9, SAMD9L, SAMHD1, SCAND3, SECTM1, SHFL, SLC15A3, SLC25A28, SLCO2A1, SP110, SP140, STAT1, STAT2, STAT4, TAP1, TAP2, TENT5A, THEMIS2, THRB, TLDC2, TLR3, TMEM140, TNFSF10, TRIM14, TRIM21, TRIM69, TYMP, UBA7, UBE2L6, USP18, VAV3, WNT5A, XAF1
Column: 41467_2020_17094_MOESM4_ESM.xlsx-Supp_Data_6_Joint_response-Unnamed_1
Caption: Supplementary Data 1-22

Genes (26): ANGPTL4, BCL2, CXCL1, CXCL2, CXCL8, ICAM1, ICAM2, IL10RB, IL13RA1, IL18R1, IL32, IL33, IL33R, IL6, IL7R, IRAK2, LAMP3, NID2, NOS3, PCDH17, RAB23, SOCS2, TGFB1, TNFAIP3, TNFSF4, VCAM1
Column: 41467_2020_17094_MOESM4_ESM.xlsx-Supp_Data_8_Host_diff_exp_short-Unnamed_1
Caption: Supplementary Data 1-22

Genes (1118): AAK1, AARS1, ABCA1, ABCA13, ABCB11, ABI1, ABI3, ABLIM1, ABRACL, ACAT1, ACE, ACRBP, ACSBG2, ACTBL2, ACTG1, ACTN1, ACTN4, ACTR10, ACTR1A, ACTR2, ACTR3, ACTR5, ADAM28, ADAR, ADGRB3, ADPRS, ADSS2, AGAP2, AHCTF1, AHNAK, AHNAK2, AHSA1, AIMP1, AK1, AK2, AKAP10, AKAP13, AKIP1, AKT1, ALB, ALDH1A2, ALMS1, ALYREF, ANGPT2, ANK1, ANKRD12, ANKRD6, ANKZF1, ANO8, ANP32E, ANPEP, ANXA1, ANXA11, ANXA3, ANXA6, ANXA7, AP2S1, AP4E1, API5, APMAP, APP, AQP1, ARF4, ARFGEF2, ARFIP2, ARHGAP1, ARHGAP12, ARHGAP4, ARHGDIB, ARHGEF33, ARID3A, ARL6IP5, ARPC1B, ARPC2, ARPC3, ARPC4, ARPC5, ARPC5L, ARPP21, ARVCF, ATAD2, ATF6B, ATG2B, ATG3, ATP1A4, ATP1B3, ATP2B1, ATP5F1C, ATP5ME, ATP5PD, ATP5PO, ATP6V1E1, ATP8B2, ATRX, ATXN2L, B2M, BAG3, BANF1, BASP1, BAX, BCAP31, BCAS2, BCL10, BDH1, BLM, BLOC1S2, BLOC1S3, BMX, BRCA1, BRDT, BST2, BTF3, BTF3L4, C1QBP, C5, CAB39, CACNA1C, CACNA2D2, CACNG6, CAD, CALD1, CALML5, CALU, CAMSAP2, CAND1, CANX, CAP1, CAPN1, CAPN2, CAPNS1, CAPRIN1, CAPZA1, CAPZA2, CAPZB, CARMIL1, CARS1, CAV1, CAVIN1, CAVIN2, CCAR2, CCDC117, CCDC12, CCDC125, CCDC14, CCDC148, CCDC167, CCDC28B, CCDC30, CCDC6, CCDC7, CCN1, CCN2, CCT3, CCT4, CCT6A, CCT7, CCT8, CD151, CD2AP, CD47, CD59, CD63, CD93, CD99, CDADC1, CDC14A, CDC42EP2, CDH5, CDKL3, CDV3, CENPC, CEP290, CEP295, CEP350, CEP57L1, CFAP36, CGAS, CGNL1, CHCHD3, CHD7, CHLSN, CHMP1A, CHMP2A, CHMP4B, CHMP6, CHTOP, CIRBP, CIT, CITED2, CKAP4, CLCN7, CLDN5, CLEC4M, CLIC1, CLIC4, CLINT1, CLIP2, CLSTN1, CLSTN3, CLTA, CLTC, CLU, CNN3, CNOT12, CNOT2, CNP, CNPY2, CNPY4, CNRIP1, CNTLN, COL12A1, COL18A1, COL1A1, COL1A2, COL4A2, COLGALT1, COPA, COPB1, COPE, COPS3, COPS8, COPZ1, CORO1C, COX4I1, COX5A, COX5B, COX7A2, COXFA4, CPAP, CPEB2, CPNE1, CPPED1, CRIP2, CRTC2, CSE1L, CSF1R, CSF2RB, CSPP1, CSTB, CTNNA1, CTNNA2, CTNNAL1, CTNNB1, CTSB, CTSZ, CXXC5, CYB5R3, CYCS, DAB2, DAP3, DARS1, DARS2, DBI, DBN1, DBNL, DCD, DCTN4, DDOST, DDX1, DDX17, DDX6, DEK, DFFA, DHX36, DHX9, DIAPH3, DIS3, DMD, DMKN, DMXL1, DNAH1, DNAI3, DNAJA2, DNAJB11, DNAJB4, DNAJC7, DNM1L, DOCK1, DOCK4, DOCK9, DPYSL2, DPYSL3, DSG1, DST, DTNA, DTX3L, DUSP3, DUT, DYNC1H1, DYNC1I2, DYNC1LI2, DYNC2H1, DYNLRB1, DYNLRB2, DZIP1L, ECH1, ECHDC1, ECI1, ECSCR, EEA1, EEF1D, EEF1G, EEF2, EFCAB5, EFEMP1, EFHD2, EHD1, EHD2, EHD4, EIF2AK2, EIF2S1, EIF2S2, EIF3D, EIF3F, EIF3G, EIF3M, EIF4EBP1, EIF4ENIF1, EIF4G3, EIF5, EIF5B, EIF6, ELAVL1, ELOB, ELOC, EMD, EMILIN1, ENG, ENO1, EPB41L3, EPN2, EPRS1, EPS15, ERH, ERP44, ESAM, ESM1, ETFB, EVI5, EVPLL, EWSR1, FABP5, FAM167A, FAM219B, FAM76A, FAM9B, FARSB, FAU, FBF1, FBL, FBLIM1, FBLL1, FBN1, FBXL2, FEN1, FERMT3, FGA, FGL1, FIP1L1, FIS1, FKBP11, FKBP3, FLG, FLII, FLNC, FLOT1, FOXP4, FREM3, FRMD6, FUBP1, FXR1, G6PD, GAB4, GABRB1, GALNT3, GARIN4, GBE1, GBP1, GCC1, GCSAM, GDI2, GEMIN2, GEN1, GGT5, GIMAP1, GIMAP4, GKAP1, GLOD4, GLRX, GLS, GNA11, GNA13, GNB1, GNG12, GOLGA3, GOLGA6D, GOLGB1, GPX1, GRPEL1, GRWD1, GSDME, GSN, GSPT2, GSTP1, GTF2A1, GTF2F1, GTF2IRD1, H1-0, H1-1, H1-10, H1-2, H1-3, H1-4, H1-5, H2AC21, H2AX, H3-7, HACE1, HADHA, HADHB, HCFC1, HCK, HCLS1, HDDC3, HDLBP, HEBP2, HECTD2, HECW2, HERC6, HGD, HINT1, HLA-A, HLA-B, HLA-C, HMGA1, HMGB2, HNRNPA0, HNRNPA3, HNRNPAB, HNRNPC, HNRNPL, HOMER3, HOOK3, HP, HP1BP3, HSBP1, HSD17B10, HSP90AB1, HSPD1, HSPG2, HTRA1, HYOU1, ICAM1, ICAM2, IFI16, IFI35, IFIT1, IFIT2, IFIT3, IFITM2, IFITM3, IGF2BP1, IKBKB, IKBKG, IL33R, ILF2, ILF3, IMMT, IMPDH2, IMPG1, INPP5J, IPO7, IRF2BP2, ISG15, ISG20, ISY1, ITGA5, ITGA9, ITGB1, ITGB3, ITGB3BP, ITGB6, ITPKA, ITPR1, ITSN1, ITSN2, JPT1, JUP, KAT7, KATNAL2, KBTBD3, KCNH3, KCTD12, KCTD13, KGD4, KHDRBS1, KHSRP, KIF23, KLC4, KLHL17, KPNB1, KPRP, KRT1, KRT17, KRT18, KRT2, KRT4, KRT6A, KRT9, KTN1, LAMA4, LAMB1, LAMC1, LAMTOR1, LAMTOR5, LARS1, LASP1, LDHB, LETM1, LGALS1, LGMN, LIMA1, LIMS1, LMAN1, LMLN, LMNA, LMNB1, LMNB2, LMX1A, LNPEP, LONP1, LPP, LRPAP1, LRPPRC, LRRC47, LRRC59, LRRFIP1, LSM3, LSM4, LTA4H, LTN1, LUZP1, LXN, LYST, LZIC, LZTFL1, M6PR, MACROH2A1, MANSC4, MAP2, MAP3K19, MAP3K3, MAP4, MAPK1, MAPRE1, MARCKS, MARCKSL1, MARK2, MAT2A, MAT2B, MB21D2, MBNL1, MCAM, MDH2, MED23, MED30, MEF2C, METAP2, MFAP1, MFSD6, MGP, MICAL2, MIF, MMRN1, MMRN2, MPDZ, MPHOSPH9, MPST, MRPL21, MRPL49, MRPS23, MRTFB, MTDH, MTFP1, MTHFD1, MTTP, MUC5AC, MVP, MX1, MX2, MYCBP, MYH10, MYH13, MYH14, MYH9, MYL12A, MYL12B, MYL6, MYL9, MYO1C, MYO5C, MYO6, MYO9A, MYOF, N4BP3, NAGK, NAIP, NAP1L1, NAP1L4, NAPA, NAPG, NARS1, NCOA1, NCOA6, NDUFA12, NDUFA5, NDUFA8, NDUFA9, NDUFB10, NDUFB11, NDUFB8, NDUFS1, NDUFS8, NDUFV1, NDUFV2, NEB, NEIL3, NES, NF1, NFATC1, NFKBIZ, NGEF, NHERF2, NID1, NIPBL, NIPSNAP2, NLN, NLRP12, NNMT, NNT, NOA1, NONO, NOSTRIN, NOX3, NPAT, NPM1, NR5A1, NRBF2, NSFL1C, NT5C2, NT5E, NTAN1, NUCB1, NUCLEOLIN, NUDC, NUDT5, OAS3, OASL, OGDH, OGDHL, OGFR, OS9, OSBPL1A, OSTF1, P4HB, PA2G4, PABPC1, PABPN1, PACSIN2, PAICS, PAK2, PARP8, PASD1, PAWR, PCBP1, PCBP2, PCK2, PCNP, PCNX1, PCSK6, PDAP1, PDCD5, PDE11A, PDE8A, PDHB, PDIA3, PDIA4, PDIA6, PDLIM4, PDLIM5, PDLIM7, PDS5A, PDZRN4, PEA15, PECAM1, PEX10, PFDN1, PFDN2, PFDN5, PFDN6, PFKFB1, PFKFB4, PFKL, PFN1, PGD, PGLS, PGRMC2, PHB2, PHC3, PIGC, PIGV, PKN3, PKP1, PLA2G2A, PLEKHD1, PLEKHM1, PLEKHO2, PLIN3, PLIN4, PLP2, PLRG1, PLS3, PLSCR1, PNN, PNRC2, PODXL, POLK, POLQ, POLR2B, POMP, POMT2, PPP1R12A, PPP1R12C, PPP1R14B, PPP2R1A, PPP4R3A, PPT1, PRAF2, PRDM11, PRDM6, PRDX1, PRDX3, PRKCSH, PRKDC, PRNP, PRPF31, PRR14L, PRRC2A, PRXL2A, PSAP, PSIP1, PSMC1, PSMC3, PSMC4, PSMD1, PSMD11, PSMD3, PSMD4, PSME1, PTBP1, PTN, PTPRA, PTPRQ, PTRH2, PTX3, PXDN, QKI, QTMAN, RAB10, RAB5C, RAB7A, RABEP2, RAD23A, RAD23B, RAD51D, RAI14, RALA, RALB, RALY, RAN, RANBP1, RANBP2, RANGAP1, RASIP1, RBM14, RBM3, RBP3, RCC1, RCN2, RFC5, RGS8, RIGI, RLIM, RMDN1, RNF111, RNF212B, RNH1, RPGRIP1L, RPL10, RPL10A, RPL11, RPL12, RPL13, RPL14, RPL15, RPL18, RPL18A, RPL19, RPL21, RPL22, RPL23, RPL23A, RPL27, RPL28, RPL29, RPL30, RPL31, RPL32, RPL34, RPL35, RPL36, RPL37A, RPL38, RPL4, RPL5, RPL6, RPL7A, RPL8, RPL9, RPLP1, RPLP2, RPN1, RPRD1B, RPS12, RPS13, RPS14, RPS15, RPS16, RPS18, RPS19, RPS20, RPS21, RPS23, RPS24, RPS25, RPS28, RPS29, RPS3, RPS3A, RPS4X, RPS5, RPS6, RPS7, RPS8, RPS9, RRBP1, RSF1, RTCB, RTN4, RTRAF, RUVBL1, RYR1, RYR2, S100A10, S100A13, S100A16, S100A6, S100A7, S100A8, S100A9, SAMHD1, SART1, SBSN, SCAMP3, SCARB2, SCP2, SDCBP, SDHB, SEC13, SEC22B, SEC23A, SEC31B, SEC61B, SEMG2, SERPINB5, SERPINB6, SERPINE1, SERPINH1, SF1, SF3A1, SF3A3, SF3B4, SF3B5, SFN, SFPQ, SH3GL1, SHANK3, SIGLEC11, SLC1A2, SLC1A4, SLC25A11, SLC25A24, SLC25A3, SLC25A5, SLC25A6, SLC2A12, SLC3A2, SLC4A3, SLIRP, SLIT1, SLK, SLMAP, SLTM, SMARCAD1, SMARCE1, SMC3, SMC5, SNAP23, SNAP29, SNAPIN, SNCA, SNCG, SND1, SNRNP200, SNRPA1, SNRPC, SNRPD2, SNRPD3, SNX13, SNX27, SNX3, SORBS2, SORBS3, SOX6, SPAG8, SPARC, SPATA13, SPATA18, SPATA4, SPATS2, SPEG, SPIRE1, SPOCK3, SPTAN1, SPTBN1, SPTBN2, SRI, SRM, SRP14, SRPRB, SRRM1, SRSF1, SRSF7, SRSF9, SSB, SSNA1, SSR1, SSR4, SSRP1, STAT1, STAT3, STAU1, STH, STMN1, STOM, STOML1, STOML2, STX12, STX7, SULT1E1, SWAP70, SYAP1, SYCE3, SYNC, SYNCRIP, SYNE1, SYNJ1, SYNPO, SYT7, TAB2, TAGLN, TAGLN2, TALDO1, TARDBP, TAX1BP3, TBC1D1, TBC1D9, TBCB, TBL2, TCEA1, TCERG1, TCHH, TCOF1, TCP1, TCP11L2, TEK, TESK2, TF, TFAM, TG, TGFB1I1, THBS1, THRAP3, THUMPD1, TIMCC, TIMM8B, TIMM9, TJP2, TLN1, TLR6, TMED10, TMEM165, TMPO, TMSB10, TMSB4X, TMX3, TNPO1, TNRC6B, TOM1, TOMM70, TOR1AIP1, TPM1, TPP1, TPR, TPT1, TRANK1, TRIM10, TRIM23, TRIM25, TRIM28, TRPM3, TRRAP, TSC22D4, TSLIG1, TSLIG3A, TSN, TSPAN6, TTC39B, TTLL4, TTN, TTYH3, TUBB4A, TUBB6, TUBB8, TUFM, TWF2, TXLNA, TXN, TXNDC12, TXNDC17, U2AF2, UBAP2L, UBE2I, UBE2L3, UBE2L6, UBQLN2, UBQLN3, UBTF, UGGT1, UGP2, UNC50, UQCC2, UQCRB, UQCRC1, UQCRC2, UQCRFS1, USP14, USP26, USP32, USP34, USP5, USPL1, UTRN, VAMP3, VAMP5, VARS1, VASP, VAT1, VBP1, VDAC1, VDAC2, VDAC3, VMAC, VPS13A, VPS37A, VPS37B, VPS37C, VWF, WARS1, WASHC5, WBP11, WDHD1, WLS, WWTR1, XRCC5, XRCC6, XTBD1, YARS1, YBX1, YTHDF2, YWHAG, YWHAH, YWHAQ, YWHAZ, ZBBX, ZBED4, ZDHHC17, ZFHX4, ZNF114, ZNF267, ZNF268, ZNF484, ZNF502, ZNF518B, ZNF618, ZNF682, ZNF835, ZYX
Column: 41467_2020_17094_MOESM4_ESM.xlsx-Supp_Data_20_Proteomics-Unnamed_2
Caption: Supplementary Data 1-22

Paper: PMC7335160
